Source: Rummagene, which extracts columns of genes from supplementary tables. Genes are given as human symbols even where the study used another organism, and not in the table's order.

Genes (10): ADAM17, AREG, BTC, EGFR, EREG, FSHR, HAS2, PTGS2, RPL17, TNFAIP6
Column: jrd-64-233.nxml--Gene_name
Caption: reaction volume containing 3 µl cDNA, 2.5 µl each of forward and reverse primers (**Table 1**)  Sequences of primers used for real-time RT-PCRRPL17HAS2TNFAIP6PTGS2AREGEREGBTCADAM17EGFRFSHR

Paper: PMC6021610
